Paper: PMC7401801
Source: Rummagene, which extracts columns of genes from supplementary tables. Genes are given as human symbols even where the study used another organism, and not in the table's order.

Column: JCB_201911036_TableS7.xlsx-Sheet1-Table_S7_Primers_for_qRT-PCR
Caption: used as the endogenous reference gene. The primers for TFEB-targeted genes are listed in **Table S7**  lists the primers for qRT-PCR  Click here for additional data file
Genes (20): ATG16L1, ATG5, ATG9B, ATP6V0D2, ATP6V1E1, CTSA, CTSB, CTSD, CTSF, GAPDH, GLA, LAMP1, LAMP2, MCOLN1, SCARB2, TFE3, TFEB, TPCN1, UVRAG, WIPI1
